Source: Rummagene, which extracts columns of genes from supplementary tables. Genes are given as human symbols even where the study used another organism, and not in the table's order.

Genes (137): ACVR1 MYOF CAPNS1 GPR160 PLBD1 KCMF1 BMX C9orf50 ESYT1 SEPTIN11 LTA4H SMARCD3 ISYNA1 LRMDA CLEC6A C1orf162 CKAP4 MBOAT2 SLC26A6 SUCNR1 GLA TLE5 WASF3 LCMT2 H1-0 PDK4 NECAB1 APOL4 KLF10 YTHDC1 ABHD15 DRAM1 ALDH2 AEBP1 RBP7 ATP2B1 PDCD4 SLAMF8 P2RY10 CXCL1 SLC44A1 SKIL MMRN1 COPS6 PLEKHA1 GRB10 NOLC1 ITGB7 ZFP14 DHRS7B CBX7 ACBD3 ACVR1B TARS1 CAMKK2 DDIAS RANGAP1 DDX47 MRPL51 CEACAM8 JMJD1C ITGA9 ZNF831 TRPM2 GGTA1 AZIN1 EPC1 PTGER4 VEPH1 ZDHHC3 NRIP1 CAPN3 FAM110A KCNE1 ARRDC3 SKAP1 C16orf54 ARG1 CREG1 AZU1 SLC25A19 LGALSL CCND3 LAP3 MMP9 MBNL2 SASH1 DEFA3 CEACAM6 CD79B SUN2 P2RY1 PLD4 SWAP70 CXXC5 MED12L ADAM9 TSEN54 PADI4 ABL1 P2RY12 TFDP1 NCALD TMEM38A SNX3 NSRP1 KDM7A GATA2 ATP9A SLC30A1 AGFG1 OLR1 CA1 PTRHD1 WDR6 ATP2C1 MSR1 MAL C2CD2 SETX BIRC2 BAG5 IL15 SORT1 ATP5MF CD63 PCSK7 PCMT1 KCNMB1 MCU RHEX FAM151B ZNF136 TPST1 OR6N1 PROS1 DYNLL1
Column: pone.0310937.s003.docx-0-Unnamed_9

Paper: PMC12204558
